Source: Rummagene, which extracts columns of genes from supplementary tables. Genes are given as human symbols even where the study used another organism, and not in the table's order.

Genes (5): TLR2 TLR3 TLR4 TLR7 TLR8
Column: pharmaceuticals-17-00402.nxml-Table_1-Gene_Symbol

Paper: PMC10975068
